Paper: PMC8096924
Gene lists read by software from the paper's tables and supplementary files (Rummagene). Names were converted to human gene symbols, whatever the organism studied; row order is not kept.

Column: Data_Sheet_1.XLSX-Supp_File_1-Unnamed_3
Caption: profiled a total of 1,441 metabolite features in pitcher samples from all three species (**Supplementary File 1**)  Normalized peak intensity values of metabolite features with putative metabolite identification  Click here for additional data file
Genes (5): AHR, AR, FUT1, HR, LIPH
